Paper: PMC8144624 (part 3 of 3)
Gene lists read by software from the paper's tables and supplementary files (Rummagene). Names were converted to human gene symbols, whatever the organism studied; row order is not kept.

Column: 41598_2021_90212_MOESM7_ESM.xlsx-apla04620_TLR_Aureus-Gene_ID_KEGG; 41598_2021_90212_MOESM7_ESM.xlsx-apla04620_TLR_LPS-Gene_ID_KEGG; 41598_2021_90212_MOESM7_ESM.xlsx-apla04620_TLR_PolyIC-Gene_ID_KEGG
Caption: and corrected p values for all treatments and pathways are available in Supplementary Dataset **S7**  Supplementary Data 7
Genes (69): MAP2K7 MAPK1 IL12B MAP2K6 MAPK8 TOLLIP AKT1 MYD88 MAPK10 TICAM2 IRF5 CCL4 AKT2 TAB1 MAPK14 NFKB1 TIRAP FOS IL12A CTSK MAP3K7 NFKBIA IKBKE LY96 PIK3CA TLR5 PIK3CD TLR2 MAPK12 MAPK11 MAP2K1 CXCL8 MAPK13 MAP2K3 TLR3 MAP2K4 CD40 TBK1 SPP1 TLR7 PIK3CB PIK3R2 TLR4 AKT3 RIPK1 RAC1 TICAM1 JUN MAP3K8 IRAK4 MAP2K2 IKBKB PIK3R1 CHUK PIK3R3 TLR6 IFNAR2 CD14 CD86 CCL5 FADD IRF7 TRAF6 IL6 IFNAR1 TAB2 TRAF3 MAPK9 CASP8

Column: 41598_2021_90212_MOESM7_ESM.xlsx-apla04621_NOD_Aureus-Gene_ID_KEGG; 41598_2021_90212_MOESM7_ESM.xlsx-apla04621_NOD_LPS-Gene_ID_KEGG; 41598_2021_90212_MOESM7_ESM.xlsx-apla04621_NOD_PolyIC-Gene_ID_KEGG
Caption: and corrected p values for all treatments and pathways are available in Supplementary Dataset **S7**  Supplementary Data 7
Genes (91): ITPR2 RHOA CXCL8 TRAF3 DNM1L ANTXR2 MAPK10 GABARAPL1 NOD1 CASR NFKB1 BCL2 VDAC2 MFN1 TYK2 CTSB RIPK1 PSTPIP1 VDAC1 TICAM1 ATG5 PLCB2 MAPK13 IKBKB ATG16L1 GABARAPL2 MYD88 MAPK12 HSP90AA1 RNASEL TAB1 JAK1 NLRX1 MAPK8 NFKBIA P2RX7 TXNIP CHUK TRPM7 NAMPT MAPK9 MAPK11 PLCB4 IRF7 DHX33 TRPV2 NEK7 ANTXR1 RIPK2 IFNAR2 IRAK4 ITPR3 MAPK1 MAP3K7 CARD9 TANK TRAF6 GPRC6A TRPM2 TP53BP1 TRAF2 IL18 STING1 MCU ITPR1 SUGT1 TRAF5 PANX1 TXN2 IKBKE TBK1 IL6 TLR4 CASP8 PLCB1 BRCC3 FADD PRKCD TXN NLRP12 CCL5 TAB2 TNFAIP3 JUN ERBIN MFN2 VDAC3 MAPK14 ANTXRL IFNAR1 TAB3

Column: 41598_2021_90212_MOESM7_ESM.xlsx-apla04622_RIGI_Aureus-Gene_ID_KEGG; 41598_2021_90212_MOESM7_ESM.xlsx-apla04622_RIGI_LPS-Gene_ID_KEGG; 41598_2021_90212_MOESM7_ESM.xlsx-apla04622_RIGI_PolyIC-Gene_ID_KEGG
Caption: and corrected p values for all treatments and pathways are available in Supplementary Dataset **S7**  Supplementary Data 7
Genes (38): TRIM25 TRAF6 TBK1 MAPK12 MAPK9 CHUK CASP8 TRAF2 MAPK13 IKBKB TRAF3 CXCL8 PIN1 NFKBIA CYLD TKFC IFIH1 FADD RIPK1 NFKB1 TANK NLRX1 AZI2 CASP10 DHX58 ATG5 ATG12 MAP3K7 MAPK14 SIKE1 TRADD MAPK11 MAP3K1 IRF7 OTUD5 ISG15 MAPK8 IKBKE

Column: 41598_2021_90212_MOESM7_ESM.xlsx-apla04623_CYT_DNA_Aureus-Gene_ID_KEGG; 41598_2021_90212_MOESM7_ESM.xlsx-apla04623_CYT_DNA_LPS-Gene_ID_KEGG; 41598_2021_90212_MOESM7_ESM.xlsx-apla04623_CYT_DNA_PolyIC-Gene_ID_KEGG
Caption: and corrected p values for all treatments and pathways are available in Supplementary Dataset **S7**  Supplementary Data 7
Genes (30): POLR3F CCL4 POLR2L POLR3D RIPK3 POLR3G IKBKE STING1 POLR3B POLR3C IL6 IFNB1 POLR1C IRF7 POLR3A POLR2F POLR2H NFKB1 POLR3H TBK1 IKBKB POLR2K RIPK1 POLR3E CCL5 ADAR CHUK NFKBIA IL18 CGAS

Column: 41598_2021_90212_MOESM7_ESM.xlsx-apla04672_IGA_Aureus-Gene_ID_KEGG; 41598_2021_90212_MOESM7_ESM.xlsx-apla04672_IGA_LPS-Gene_ID_KEGG; 41598_2021_90212_MOESM7_ESM.xlsx-apla04672_IGA_PolyIC-Gene_ID_KEGG
Caption: and corrected p values for all treatments and pathways are available in Supplementary Dataset **S7**  Supplementary Data 7
Genes (21): CD40LG ICOSLG MAP3K14 TNFRSF17 CXCL12 IL4 ICOS CCR9 TNFRSF13B AICDA CCR10 CD40 CD86 ITGA4 IL6 CD28 IL15 IL2 IL10 CXCR4 TNFSF13B

Column: 41598_2021_90212_MOESM7_ESM.xlsx-apla05132_Salm_Aureus-Gene_ID_KEGG; 41598_2021_90212_MOESM7_ESM.xlsx-apla05132_Salm_LPS-Gene_ID_KEGG; 41598_2021_90212_MOESM7_ESM.xlsx-apla05132_Salm_PolyIC-Gene_ID_KEGG
Caption: and corrected p values for all treatments and pathways are available in Supplementary Dataset **S7**  Supplementary Data 7
Genes (56): CXCL8 DYNC1LI2 MAPK14 PFN2 FLNB MAPK12 MAPK1 DYNC1I1 IL6 CD14 ROCK2 ARPC4 RILP MAPK9 DYNC1I2 ARPC3 PKN3 ROCK1 NFKB1 PLEKHM2 DYNC1H1 MAPK10 ACTRT2 RAC1 MYD88 ACTG1 FOS NOS2 TLR4 WASF1 RHOG PFN4 TLR5 ARPC1A IFNGR1 WASL ARPC2 CDC42 MAPK8 IFNG RAB7B ARPC5 ARPC1B KLC4 WASF2 PKN2 JUN TJP1 DYNC1LI1 CCL4 IL18 MAPK11 RAB7A MAPK13 IFNGR2 KLC1

Column: 41598_2021_90212_MOESM7_ESM.xlsx-apla05164_AIV_Aureus-Gene_ID_KEGG; 41598_2021_90212_MOESM7_ESM.xlsx-apla05164_AIV_LPS-Gene_ID_KEGG; 41598_2021_90212_MOESM7_ESM.xlsx-apla05164_AIV_PolyIC-Gene_ID_KEGG
Caption: and corrected p values for all treatments and pathways are available in Supplementary Dataset **S7**  Supplementary Data 7
Genes (105): IL6 NLRX1 MAP2K2 ACTG1 IFNG MAPK8 PIK3CB NXF1 TLR3 NFKBIA IFNAR2 HSPA8 TYK2 CCL5 IFNGR2 EIF2AK4 VDAC1 ADAR HSPA2 MAPK9 EP300 ATF2 PIK3R2 TRIM25 MAPK14 IFNAR1 DNAJC3 FASLG PIK3CA TMPRSS2 MYD88 EIF2S1 TLR4 FURIN IL18 CPSF4L IKBKB PIK3CD AKT1 IL12A ACTRT2 CASP9 RSAD2 MAPK13 EIF2AK2 MAPK1 IRF7 IL33 IRF9 AKT2 NUP98 AGFG1 EIF2AK3 RNASEL CYCS CPSF4 MAP2K4 CXCL10 PIK3R1 IVNS1ABP IL1B FAS JUN IFIH1 JAK1 MAP2K6 RAF1 NXT2 TBK1 CXCL8 EIF2AK1 IKBKE SOCS3 MAPK10 IRAK4 KPNA1 CIITA AKT3 TNFRSF10B MAP2K3 PRKCA NLRP12 IL12B MAPK12 MAP2K7 CREBBP TMPRSS4 NFKB1 IFNA17 MAPK11 TLR7 GSK3B RAE1 IRF3 KPNA2 PIK3R3 TNFSF10 TMPRSS13 XPO1 JAK2 IFNGR1 FDPS PML TICAM1 MAP2K1

Column: 41598_2021_90212_MOESM2_ESM.xlsx-3_hrs_ps_LPS-Duck_gene_name
Caption: in mice, IL1R2 was differentially expressed in the ducks treated with LPS (Supplementary Dataset **S2**)  Supplementary Data 2
Genes (194): CDK14 PIK3IP1 SUCNR1 CCR7 L3MBTL3 GPR171 ARHGAP6 BCL11B LDHB CARHSP1 GPR146 SLC4A7 NOD1 PYGB IL7R NAF1 CYFIP1 HTRA1 ZC3H12A ATXN10 MAPK8IP3 HTR7 TLR7 PLS3 CCR4 NETO2 SELE ADORA2B CD9 SLC45A3 LRP1 SEMA4D TNFSF13B AHCY CD151 PLXNC1 CYP4V2 IL20RA SLCO3A1 B4GALT4 CCDC50 ACACB CHPT1 GPR183 TRAT1 NDST4 GPR34 GREM1 GRAP2 ZBTB1 C1QB PAK1 SORL1 GRAMD1C ANKH APBB1IP NFATC1 ARHGEF3 RFTN2 OSGIN2 UBASH3B GRK3 RGS1 MTA1 SLC9A5 ACSF2 ADCY7 FYN ARHGAP25 ECE1 IL1R2 OPHN1 TFPI VPS37D FN1 PLCL2 ZAP70 DMD WASF3 MRAS ST7 MALT1 ETS1 TNFSF8 URB1 CMTM3 TFEC GRAMD1B GNAI2 DOCK10 PTPN7 SH3GL3 ANKRD44 ROCK2 DAPK1 CCDC88C MBOAT1 MMD PTX3 TMEM154 DCSTAMP RUFY3 LIMD1 PLEKHO1 NLRC3 ITPR3 ITK ENDOD1 RCBTB1 PIK3CB CD3E PRKCA CTSC RASSF2 PLBD1 ATP10D CSF3R SLC44A2 KTN1 CHRNA9 CX3CR1 SLC25A25 SLC43A2 CELF2 PRR5 PLCG1 RASSF5 SPTBN1 SLC6A4 AOAH FGL2 RGS9 RARS1 GPR132 LIPG LY86 F13A1 SLC16A1 UPP1 P2RX7 LITAF GAS7 ABCC3 DUSP10 CD74 ARHGAP32 EFR3B SGSH FAM241A NRK CARD11 SH2D1A LBH TACC1 TPPP3 CUX1 APPL2 TSPAN18 RP2 ARHGAP15 LHFPL2 BLTP3B CTSH ARAP2 SPINT1 CD82 PEPD ESYT2 ZFHX3 WDFY2 EVL G0S2 TRAM2 CYP27A1 TXK IQGAP2 PDIA5 GART CD40LG CSF1R TBC1D5 STK24 PRKCQ DGKZ GPR55 RIN3 DOCK2 DNASE2B SKAP1 GP9 CEP85L CLIP1 NFKBIZ ITGA4

Column: 41598_2021_90212_MOESM2_ESM.xlsx-3_hrs_ps_LPS-merged_Gene_ID
Caption: in mice, IL1R2 was differentially expressed in the ducks treated with LPS (Supplementary Dataset **S2**)  Supplementary Data 2
Genes (208): GAS7 TRAT1 PIK3IP1 LIMD1 EFR3B ARHGAP25 OPHN1 PLXNC1 CD9 SORL1 ANKH TMEM154 DCSTAMP P2RY10 GPR183 PRKCQ TNFSF13B DNASE2B LBH LITAF TACC1 PTX3 TREM2 RFTN2 CD40LG MAPK8IP3 SKAP1 G0S2 RCBTB1 SEMA4D ECE1 UBASH3B NLRC3 WDFY2 ESYT2 HTRA1 MMD SLC25A25 L3MBTL3 DOCK2 APBB1IP HTR2A FGL2 CTC1 ZC3H12A C1QB HEXA ANKRD44 PLEKHO1 LY86 CTSH PEPD NFKBIZ RGS1 CHPT1 CXCL8 SLC37A2 PLS3 NFATC1 TPPP3 DUSP10 NAF1 AOAH RASSF5 GRAMD1B CCDC88C SLC4A7 RASSF2 CEP85L SH3GL3 GPR34 VPS37D PIK3CB SLC43A2 EVL SLC6A4 NRK CARD11 SPINT1 KTN1 ROCK2 MBOAT1 FAM241A ACACB ITK CMTM3 ADORA2B TLR7 FYN ACSF2 WDFY4 RP2 ATXN10 ATP10D IQGAP2 CD3E TFPI GRAP2 ARHGAP6 TXK GREM1 ZAP70 CLIP1 LHFPL2 CCL5 F13A1 CCR7 CCR4 ARHGEF3 ZFHX3 CTSC SGSH LIPG NETO2 STK24 GPR171 TSPAN18 LDHB PAK1 CYFIP1 CX3CR1 UPP1 CSF3R PRKCA GRK3 RUFY3 ZBTB1 BCL11B ABCC3 P2RX7 SLCO3A1 PDIA5 SELE PYGB APPL2 SH2D1A B4GALT4 GPR55 OSGIN2 DGKZ TMEM156 ETS1 AHCY FLNB DOCK10 PLBD1 DMD TRAM2 GPR132 ITPR3 SLC44A2 SLC16A1 PTPN7 RGS9 MALT1 IL20RA GART IL7R PLCL2 PSAP CSF1R TBC1D5 GP9 NOD1 CCL4 ARHGAP32 RIN3 MRAS CELF2 IL1R2 CCDC50 ENDOD1 SPTBN1 TFEC CUX1 CD82 SLC9A5 ITGA4 GNAI2 HTR7 ADCY7 WASF3 CYP4V2 CARHSP1 FN1 CDK14 URB1 TNK2 ARAP2 SUCNR1 CYP27A1 DAPK1 NDST4 CHRNA9 PLCG1 LRP1 ST7 SLC45A3 GPR146 CD74 BLTP3B PRR5 CD151 ARHGAP15 RARS1 GRAMD1C MTA1 TNFSF8

Column: 41598_2021_90212_MOESM2_ESM.xlsx-6_hrs_ps_LPS-Duck_gene_name
Caption: in mice, IL1R2 was differentially expressed in the ducks treated with LPS (Supplementary Dataset **S2**)  Supplementary Data 2
Genes (188): ETNK1 ATPSCKMT CUL1 MAP2K4 ARL6 NCLN RNF111 CCR7 CACYBP ACO2 ATP6V1H MTCH1 MRPL22 TRMT11 BAG5 HGSNAT SH2D1A TMEM255A GGA3 CD40LG TRAPPC4 PLOD1 ADORA2B CCT4 NEDD4 FAN1 FBXO21 TIMM17A ACSBG2 RBM5 IRAK2 TIA1 ABCC5 GRAP2 IL22RA2 SLC4A8 GIN1 DMD CCT8 PIK3IP1 VDAC3 CCT3 LRRC41 MYO5A KLF6 FUBP1 NUP98 TPM3 TAPT1 NFYA KAT7 FBXL3 DNAJB4 PLXNA2 TCP1 KDM2B CCT2 EIF2D CCR4 UBASH3A DRD4 GCH1 HSPH1 EFCAB5 BDH1 TSEN54 TENT2 AHSA1 JMJD6 TM9SF3 HSPA4 MME VPS35L ZCCHC8 OTUD1 HSPA4L SGCB RIOX1 CD3E PLCG1 PTPN1 CARF CDCA7L NDRG3 ETS1 NFKBIZ SLC25A36 HSPD1 SLC5A3 TFPI TMEM106A HNRNPA2B1 NCALD AK3 HSPA9 KIF3B CYGB SUMF2 GET4 PER3 WSB1 NDE1 IL20RA SEC31B PUS7L ENTPD4 GPR34 ATIC PMPCB CLCN5 NUDC BATF UQCRFS1 HK1 ILF3 ACOX3 PLD4 HMG20A GPR183 DYNLL1 DUSP10 PAFAH1B1 RBM33 IQGAP1 IL7R CDC5L TMEM50B CLINT1 CERS5 PMS1 PTGES2 BCL11B NKX6-3 NUFIP2 MESD BLVRA BAG3 CDC14A SUSD1 NT5E TTC4 CALD1 PKNOX1 CPT2 SAMM50 CNN3 NAPB HSP90AA1 SMOX NAE1 PM20D1 SKAP1 PGD SEMA4D DDX49 CD226 FXR1 DTNA CLK1 TOLLIP IGHMBP2 FANCI DNAJA4 NOP58 MAPDA VGLL1 LAP3 HSPA8 CCDC82 ZC3H12A ELF2 HDAC2 CISD1 DAPK1 DNAJA1 AMN1 HSPA2 SUZ12 TRDMT1 NDST4 UBLCP1 EMC2 CCT5 GEMIN2 LIPG SKIC8 GPAT4 TRAF1

Column: 41598_2021_90212_MOESM2_ESM.xlsx-6_hrs_ps_LPS-merged_Gene_ID
Caption: in mice, IL1R2 was differentially expressed in the ducks treated with LPS (Supplementary Dataset **S2**)  Supplementary Data 2
Genes (199): DNAJA4 SUMF2 DAD1 HSPA8 CISD1 ETNK1 TRMT11 JMJD6 SUZ12 CUL1 PGAP2 TFPI CDC14A HNRNPA2B1 TPM3 VDAC3 GPR34 VPS35L RBM5 HMG20A CCT2 NOP58 SEC31B FBXO21 FXR1 NEDD4 TSEN54 CD40LG LAP3 PLOD1 RAB44 BCL11B HSPA4 ACSBG2 NDRG3 GCH1 TPH1 TMEM255A GLMP SLC25A36 ACO2 CCT3 MAPDA RBM33 PMPCB DAPK1 SKIC8 CD226 CNN3 BLVRA DNAJA1 MYO5A CLCN5 EMC2 ZC3H12A MFF TRAPPC4 DNAJB4 CLK1 MRPL22 CALD1 TIA1 ETS1 CCT4 CYGB SLC5A3 HDAC2 CCR4 BATF PLD4 DTNA HSPA4L DMD FAN1 GET4 SH2D1A GEMIN2 IL20RA AMN1 NCLN IL22RA2 KLF6 SAMM50 ZCCHC8 TTC4 SLC4A8 MESD NT5E FANCI PKNOX1 CCT5 ACOX3 OTUD1 NAPB LRRC41 NUFIP2 BAG3 AK3 MAP2K4 TM9SF3 FUBP1 IGHMBP2 PLXNA2 NAE1 SEMA4D DYNLL1 SUSD1 NCALD DRD4 WSB1 ADORA2B PAFAH1B1 MTCH1 BDH1 GRAP2 CHORDC1 JARID2 ATPSCKMT NUDC FBXL3 PER3 ABCC5 TCP1 IRAK2 HSPA2 TIMM17A PGD ARL6 RIOX1 MME TMEM50B ENTPD4 RNF111 PTPN1 CACYBP HGSNAT HSPH1 NKX6-3 CCR7 UQCRFS1 NDE1 AHSA1 VGLL1 DUSP10 CDCA7L CCDC82 EFCAB5 PM20D1 PUS7L DDX51 HSP90AA1 CCT8 DDX49 SKAP1 TMEM106A NDST4 SGCB GPR183 CLINT1 TRAF1 IQGAP1 GPAT4 TENT2 PTGES2 NFKBIZ SMOX ILF3 NUP98 HSPA9 GGA3 PMS1 TAPT1 TRDMT1 P2RY10 GIN1 IL7R HSPD1 DNAJB1 PIK3IP1 UBLCP1 ELF2 CPT2 BAG5 CDC5L PLCG1 CERS5 TOLLIP KIF3B EIF2D NFYA LIPG CD3E HK1 KDM2B UBASH3A ATIC ATP6V1H KAT7 CARF
